Paper: PMC9377314
Source: Rummagene, which extracts columns of genes from supplementary tables. Genes are given as human symbols even where the study used another organism, and not in the table's order.

Column: DataSheet2.xlsx-Supplementary_Table_S3-Supplementary_Table_S3_The_PSGs_of_ID_indigenous_chickens
Caption: Click here for additional data file
Genes (220): ABLIM2, ACAD9, ACOX3, ADAMTS17, ADCY2, ADGRL3, AGMO, AIFM2, AKAP6, ALK, ANKRD33, ANKS1B, ARID1A, ASB7, ATP13A4, ATP13A5, ATP5MC1, BEND6, BIRC6, BLVRA, BMP5, CACNB2, CALCOCO2, CAMK2D, CAMTA1, CDH12, CDON, CENPV, CEP128, CERS3, CERS5, CERS6, CFAP90, CFAP92, CGAS, CHST3, CLCA1, CLCA2, CLCN4, CLINT1, CNKSR2, CNTNAP2, COPB1, CPA6, CPEB2, CPZ, CRMP1, CRYBG2, CTNNB1, CYP19A1, CYTL1, DDX43, DGKB, DHRSX, DIP2B, DKK2, DLGAP2, DMXL2, DOK6, DST, EFCAB11, EGFR, ENPP6, EPB41L4B, EPHA3, ERC2, EVC, EYS, EZH2, FAM114A1, FAM184B, FASTKD3, FBXO15, FCGBP, FGF13, FHIT, FIGN, FIGNL2, FNBP1, FOXA1, FUT9, GABBR2, GABPB1, GATM, GBP1, GIP, GLDN, GLI3, GPR78, GRIA1, GRM1, GSTZ1, GTF2A1, HDC, HECW1, HMGN4, HYLS1, IFNG, IFT43, IGF1, IGF1R, IGF2BP1, ING2, IQSEC1, IRF2, IRX5, KCNIP4, KCNMB4, KCNQ3, KCNQ5, KLF3, KLHL32, LAP3, LAPTM5, LARP4, LDB2, LIMA1, LIN28A, LRFN2, LRRC28, LYAR, MACROH2A2, MANEA, MAP2K4, MATN1, MC2R, MC5R, MED28, MEF2A, MEOX2, MET, MID1, MIPOL1, MOCOS, MSL2, MSX1, MTO1, MTRR, MYOC, NCAPG, NCKAP5, NCOA6, NCOR1, NRXN3, NSUN3, OTOP1, PARPBP, PCBP2, PCDH15, PDE11A, PIGL, PIGU, PLAAT1, PMCH, POMT2, PPP1R12A, PPP1R8, PPP2R3A, PRRC2C, PTPRB, PUS3, QDPR, QTMAN, RBM45, RIMBP3C, RPUSD4, RWDD4, SAMD15, SAMHD1, SASH1, SCN11A, SCN8A, SDF2L1, SEMA6D, SH3GLB1, SH3TC1, SLCO1B1, SLCO1B3, SNF8, SOX5, SP4, STAU2, STK32B, STK39, STON2, STX12, SUGCT, TAF3, TAS2R4, TDP1, TGFB3, TIPE3, TLDC2, TMED8, TMEM128, TOX3, TP53INP2, TRAPPC11, TRAPPC8, TRMT44, TRPV2, TSHR, TSNARE1, TTC6, TTLL5, UBB, UBE2L3, UBE2Z, UBXN11, ULK4, VAMP4, VWA5A, WWC2, WWC3, YDJC, ZBED1, ZBTB20, ZBTB49, ZCCHC24, ZNF451

Column: DataSheet2.xlsx-Supplementary_Table_S4-Supplementary_Table_S4_The_PSGs_of_IN_indigenous_chickens
Caption: Click here for additional data file
Genes (204): AADAC, AAR2, ABCC3, ABCG2, ACOX3, ADCY1, ADGRD1, ADGRL3, AIFM2, ALDH8A1, ANGEL1, ANKRD40, ANXA2, ARHGAP6, ASAP1, ATF1, AXDND1, BASP1, BBS5, BEND2, BLOC1S2, BORCS5, BRPF3, CACNA1I, CAMK1D, CAMK2D, CAMTA1, CCAR1, CCSER1, CENPV, CEP57L1, CHST3, CLIP1, CLPS, CLRN1, CNKSR3, CNOT1, CNOT2, CNTN5, COBL, COL22A1, CPZ, CRPPA, CTNNA3, CYRIB, DACH1, DAPP1, DDI2, DDOST, DGKB, DIP2B, DLGAP4, DNA2, DRD5, DUSP16, DYNC1I1, EIF2A, ERICH6, ESYT2, EXTL3, FABP2, FASTKD1, FBRSL1, FBXO5, FGD6, FHOD3, FKBP4, FMC1, FUT9, GBE1, GJA8, GOT2, GPC5, GPHRB, GPR171, GPR78, GPR87, GRIA1, GTF2A1, HBS1L, HDAC9, HMBOX1, ICE2, IGSF10, IL1RAPL1, IL4R, INTS9, IPCEF1, KALRN, KCNIP4, KCNMB4, KCNQ5, KDM8, KIF17, KLHL29, KLHL41, LARP4, LHFPL5, LIMA1, LIN28B, LRP2, LRRC14B, LRRC74A, LUC7L2, LUC7L3, MACROD2, MACROH2A2, MADD, MAGI1, MAGI2, MANSC1, MAPK13, MAPK14, MBNL1, MED12L, MID1, MINDY4B, MTRF1L, MTUS1, NCAPG2, NCKAP5, NCOR1, NGB, NPAS3, NPHS2, NRG2, NRXN1, NSMCE1, OTOP1, P2RY1, P2RY12, P2RY13, P2RY14, PARD3, PDE5A, PDZK1, PIGL, PKD2L1, PKN2, PLEKHA5, POMT2, PREX1, PTPRB, PTPRN2, RAMP3, RD3, RGS17, RGS6, RHOF, RIMS1, RORA, RPRD1A, SAAL1, SATB2, SCN11A, SDK1, SELENOT, SEMA3A, SERGEF, SERP1, SESN1, SETD1B, SGCZ, SIAH2, SLC16A14, SLC25A16, SLC26A8, SLC38A7, SLC5A9, SLC9A3, SNX9, SOAT1, SRPK1, STAT6, STX2, SUCNR1, SYNJ2, TBC1D22B, TBC1D5, TET1, TGFB3, TMEM128, TMEM200C, TMEM242, TMEM63C, TPH1, TRDN, TRIP12, TRMT44, TRPV2, TSC22D2, TSHR, TTC6, TTLL5, UBB, UBN2, VEZT, VPS33A, WDR48, WFIKKN2, ZBTB49, ZCCHC8, ZDHHC14, ZNF451

Column: DataSheet2.xlsx-Supplementary_Table_S5-Supplementary_Table_S5_The_PSGs_of_SA_indigenous_chickens
Caption: Click here for additional data file
Genes (249): ABCC3, ABHD5, ACTL6A, ACTR10, ACTR6, ACVR1, ADCY1, ADGRD1, AFMID, AGAP1, AHI1, AICDA, ANKRD17, ANKRD40, ANKS1B, AP2B1, AP4E1, AQR, ARHGAP32, ARHGAP40, ARHGAP6, ARHGAP8, ARVCF, ASNSD1, ATP1B3, BASP1, BLTP3B, BORCS5, C1QTNF4, CACNA1C, CACNA1G, CACNA1I, CCNK, CCR9, CD44, CDC42BPA, CDKL5, CHCHD1, CHCHD3, CIMIP2A, CLINT1, CMBL, CMC1, CNOT1, COL12A1, COX18, CUL4B, DCBLD1, DCHS2, DEPDC1, DHRS7, DIAPH3, DKK1, DNAH17, DNAI7, DNAJC12, DOK1, DUSP16, DYNC1I1, DYTN, EIPR1, ELP4, ENTREP2, EOMES, ETFRF1, ETNK1, EXTL3, EYS, FAM180B, FARSB, FASTKD2, FGB, FGD4, FHOD3, FYCO1, GAS2L2, GCLC, GK5, GNPDA1, GOT2, GPX7, GRK7, GRM8, HDAC4, HEPH, HERC4, HHLA1, HIF1AN, HIVEP2, HMBOX1, HRH4, HSPA4, HTRA2, HYDIN, IFT43, IL12B, IL1RAPL1, IMPACT, INTS9, IRAG2, ITM2B, KBTBD4, KCNJ1, KCNJ5, KCNK10, KCNQ3, KIF13B, KIF26B, KIZ, KLHL29, KRAS, LAMP2, LCTL, LIG1, LIG3, LOXL3, LRAT, LRRC7, LUC7L3, LYSMD2, LZTFL1, M1AP, MACROD2, MAGI1, MAGI2, MANSC1, MAP2K1, MAP3K21, MAP6, MBNL1, MDH1B, MMP28, MOGAT1, MRPL47, MTPN, MYOZ1, MYPN, NDUFB5, NDUFB8, NDUFS3, NEDD9, NELFB, NPAS3, NPSR1, NPY2R, OBSCN, OC90, OIT3, OLA1, OPHN1, ORMDL1, OSBPL1A, OSGEPL1, OTUD7A, P2RY1, P4HA1, PCDH15, PCDH18, PCNX2, PCNX4, PEX12, PEX5L, PGBD5, PGS1, PHF14, PLA2G12B, PLEKHA7, PLRG1, PLS1, POFUT4, PRKG1, PRPS2, PTPMT1, RAD51D, RALGAPA2, RASA2, RASL10B, RASSF8, RBFOX1, RBM46, RFFL, RIMS1, RNF14, RNF7, ROS1, RPL4, RPS6KA2, RSU1, SAAL1, SBK2, SCG3, SCRIB, SCYL2, SEC24C, SEC31B, SEPTIN10, SERGEF, SETD3, SGPP2, SHISA6, SHPRH, SIRT1, SLC32A1, SLC38A7, SLC6A20, SMARCD3, SNAPC5, SNX4, SNX9, SOCS3, SORBS2, SOWAHC, SPAG16, STAG2, STX2, STXBP6, SYN2, SYNJ2, SYNPO2L, TANGO2, TBXAS1, TENM1, TFDP2, TGFB3, THSD7A, TIPE3, TJP1, TLR7, TMEM242, TMOD2, TNS3, TPH1, TRAPPC12, TRPC1, TUBB4B, TUT4, UNC45B, USP13, USP54, WNT8B, XIAP, XRN1, YIPF6, ZCCHC10, ZDHHC14, ZMYM2, ZNF148, ZNF628, ZWILCH

Column: DataSheet2.xlsx-Supplementary_Table_S6-Supplementary_Table_S6_The_PSGs_of_ID_IN_SA_chickens
Caption: Click here for additional data file
Genes (181): AADAC, ABCF2, ABCG2, ABLIM2, ACOX3, ADCY1, ADGRD1, ADGRL3, AIFM2, ALDH8A1, ANK2, ARHGAP6, ARID1A, ASAP1, ASB10, ATF1, ATP2B1, AUTS2, AXDND1, BASP1, BEND2, BEND6, BLOC1S2, BORCS5, CACNA1I, CALB2, CAMK1D, CAMK2D, CAMTA1, CCSER1, CD200, CDH12, CENPV, CEP128, CGAS, CHST3, CLRN1, CNKSR2, CNOT1, CNOT2, CNTN5, COL22A1, CPZ, CRKL, CYRIB, DCBLD1, DDX43, DGKB, DGKD, DIP2B, DNAJC12, DST, DUSP16, EIF2A, EIPR1, EPHA3, ERICH6, EXTL3, EYS, EZH2, FABP2, FBXO5, FGD4, FGD6, FKBP4, FOXA1, FUT9, GALNT4, GJA8, GLI3, GOT2, GPHRB, GPR171, GPR78, GPR87, GRIA1, GRM5, GTF2A1, HBS1L, HMGN4, HTRA3, IFT43, IGSF10, IL1RAPL1, ING2, INTS9, ITPR1, KALRN, KCNMB4, KCNQ3, KCNQ5, KIF13B, KLF7, KLHL22, KLHL29, LARP4, LCTL, LIG1, LIN28B, LIPI, MACROH2A2, MADD, MAGI1, MANSC1, MBNL1, MED12L, MED15, MEIS2, MID1, MINDY4B, MSX1, MTO1, MTRF1L, NCKAP5, NCOR1, NEDD9, NPHS2, NRXN3, P2RY1, P2RY12, P2RY13, P2RY14, PCDH15, PDE5A, PDZK1, PIGL, PKD2L1, PNP, POC1B, PTPRB, PTPRG, PTPRN2, RAMP3, RD3, RGS17, RGS6, RIMBP3C, RIMS1, ROS1, RWDD4, SDK1, SEC31B, SELENOT, SEMA3A, SERP1, SH3TC1, SIAH2, SIRT1, SLC38A7, SLC9A3, SNX9, SOAT1, SP4, STK32B, STX2, STXBP6, SUCNR1, SYNJ2, TET1, TET2, TGFB3, TRDN, TRMT44, TRPV2, TSC22D2, TSHR, TSNARE1, TTC6, TTLL5, UBB, USP13, VEZT, VWA5A, WNT8B, WWC2, WWC3, ZBTB20, ZCCHC24, ZDHHC14, ZMYM2, ZNF451
